Source: Rummagene, which extracts columns of genes from supplementary tables. Genes are given as human symbols even where the study used another organism, and not in the table's order.

Genes (6): TRPC7, TRPC5, TRPC1, TRPC3, TRPC6, TRPC4
Column: medscimonit-22-2679.nxml--Gene
Caption: polymerase (Promega, USA) and SYBR Green (Fluka, Germany). The primer sequences are listed in **Table 1**  PCR primers for rat genes studiedTRPC1TRPC3TRPC4TRPC5TRPC6TRPC7β-actin

Paper: PMC4976759
